Paper: PMC9161264
Source: Rummagene, which extracts columns of genes from supplementary tables. Genes are given as human symbols even where the study used another organism, and not in the table's order.

Column: fendo-13-813306.nxml--Unnamed_0
Caption: ASNS, ATIC, SULT1A2, and HAL was significantly increased in HER2-positive breast cancer samples ( **Table 2**)  Results of differential expression analysis of five metabolism-related genesHER2-positiveHPRT1ASNSSULT1A2HALTriple-negativeATIC
Genes (5): SULT1A2, ATIC, HAL, HPRT1, ASNS
